Paper: PMC6441013
Source: Rummagene, which extracts columns of genes from supplementary tables. Genes are given as human symbols even where the study used another organism, and not in the table's order.

Column: 41598_2019_41505_MOESM1_ESM.docx-0-GENE
Caption: four frontiers aligned to the electrical field: cathodal, anodal, orthogonal and orthogonal’ (Supplementary Fig. **S1**)  Supplementary Information
Genes (31): ACTB, AKT1, CCL2, CDC42, EGFR, FGF2, FLT1, FRK, FYN, GAPDH, IPCEF1, IPO8, MAPK1, MAPK14, MAPK3, MAPK8, MMP1, MMP9, PIK3CA, PRKACA, PRKCA, PTEN, RAC1, RHOA, RPL13A, SCN1B, SDHA, SGK1, SOD2, TBP, VEGFC
